Source: Rummagene, which extracts columns of genes from supplementary tables. Genes are given as human symbols even where the study used another organism, and not in the table's order.

Genes (51): ACE, ACVRL1, AR, CALCA, CCL17, CCL2, CCL20, CCL5, CD27, CD40, CD40LG, CD70, CSF1, CTF1, CTLA4, CXCL11, CXCL13, CXCL16, CXCL9, EGF, HGF, ICAM1, IGFBP3, IGFBP5, IGFBP6, IL10, IL13, IL15, IL17A, IL17F, IL1RN, IL2, IL3, IL4, IL5, IL6, IL7, KITLG, PF4, SELE, SELP, SPINT1, SPP1, TNFRSF11B, TNFRSF18, TNFRSF8, TNFSF8, TPO, TYRO3, VEGFA, VEGFD
Column: 13287_2025_4131_MOESM1_ESM.docx-0-Gene_symbol

Paper: PMC11755981
